Paper: PMC12077074
Gene lists read by software from the paper's tables and supplementary files (Rummagene). Names were converted to human gene symbols, whatever the organism studied; row order is not kept.

Column: 12014_2024_9523_MOESM6_ESM.docx-0-Mouse_genes
Genes (9): ACAT1, ACY1, AGXT, APRT, FBP2, GAPDH, GSTO1, MTCH2, SERPINB3

Column: 12014_2024_9523_MOESM7_ESM.xlsx-CHB_vs_HC显著性差异分析-Gene_Name
Genes (170): AADAC, ABAT, ACAT1, ACTB, ACTN1, ACY1, ADH1A, ADH1B, ADH1C, ADH4, AGL, AK3, ALDH1A1, ALDH1L1, ALDH2, ALDH4A1, AOC3, APCS, ARF3, ARF4, ARPC4, ASS1, ATP1A1, ATP5F1A, ATP5F1D, BHMT, CA2, CALD1, CAP1, CES1, CES2, CLIC1, CLU, CMBL, COL14A1, COL1A2, COL6A1, COL6A2, COL6A3, CORO1A, CPSF1, CROCC, CTH, CYB5A, CYCS, CYP4A11, CYP4F2, DDT, DDX5, DPYSL2, DSTN, DYNC1H1, ECI1, EIF4A1, ENO3, EPHX1, ETFA, ETFB, FBN1, FBP2, FCER1G, FGA, FGB, FLNA, FMO3, FTCD, FTH1, GAA, GGT5, GNAI2, GNMT, GRHPR, GSN, GSTA1, GSTK1, GSTO1, HAO1, HBA1, HBB, HBD, HECTD1, HIGD1A, HNRNPK, HNRNPR, HP, HSD11B1, HSPA8, HSPA9, KRT84, LAMTOR4, LCP1, LDHA, LDHB, LPAR2, LRP5, LRRC9, LRTM3, LYPLAL1, MAPK1, MARCKS, MAT1A, MDH2, MEIOC, MPO, MSN, MT1X, MTTP, MYH9, MYL6, NAGK, NAPA, NHERF1, NNMT, NUCB1, OLA1, PAH, PARK7, PC, PCCB, PFAS, PKM, PRDX6, PSAT1, PSMA1, PSMB5, PSMD11, PTX3, PYGL, RAB6A, RAN, RPL11, RPL23, RPL4, RPS17, RPS27A, RPS28, RPSA, SEC22B, SERPINB3, SLC25A11, SLC27A5, SNTB1, SOD1, SPRYD4, SPTBN1, SRPRB, SRSF1, SSR4, STOM, SUB1, SULT1A1, TAGLN2, TF, TGM2, TKT, TLN1, TMED9, TMT1A, TUBB2A, TYMP, UBE2N, UGT2B10, UGT2B4, UGT2B7, USO1, VCL, VIM, VTN, YTHDF2, YWHAQ

Column: 12014_2024_9523_MOESM7_ESM.xlsx-NAFLD_vs_HC显著性差异分析-Gene_Name
Genes (783): A2M, A2ML1, AADAC, AARS1, ABAT, ACAA1, ACAA2, ACAD11, ACADM, ACADS, ACADSB, ACADVL, ACAT1, ACAT2, ACO1, ACO2, ACOT1, ACOT13, ACOX2, ACSL1, ACSL5, ACSM2B, ACTA2, ACTB, ACTBL2, ACTN1, ACTN4, ACTR2, ACY1, ADGRE1, ADH1A, ADH1B, ADH1C, ADH4, ADH6, ADH7, ADRM1, AGL, AGMAT, AGT, AGXT, AHCY, AHNAK, AIFM1, AK3, AKR1A1, AKR1C4, AKR1D1, AKR7A2, AKR7A3, ALAD, ALB, ALDH1A1, ALDH1L1, ALDH2, ALDH3A2, ALDH4A1, ALDH5A1, ALDH6A1, ALDH7A1, ALDH8A1, ALDH9A1, ALDOA, ALDOB, ALDOC, ALOX12B, ALPL, AMBP, AMDHD1, ANPEP, ANXA1, ANXA11, ANXA2, ANXA4, ANXA5, ANXA6, ANXA7, AOC3, AOX1, APCS, APEH, APMAP, APOA1, APOD, APOE, APOH, APRT, ARF3, ARF4, ARF5, ARG1, ARHGDIA, ARHGDIB, ARL6IP5, ARPC2, ARPC4, ARPC5, ASAH1, ASL, ASS1, ATIC, ATP1A1, ATP1B1, ATP2A2, ATP5F1A, ATP5F1B, ATP5F1D, ATP5ME, ATP5MG, ATP5PO, ATP6V1A, AZGP1, BASP1, BDH1, BDH2, BGN, BHMT, BKGD, BLMH, BLVRB, BRD4, BSG, C3, C4B, C4BPA, CA2, CALD1, CALM1, CALML3, CALML5, CALR, CANX, CAP1, CAPN1, CAPZA1, CAPZB, CASP14, CAT, CBR1, CCR9, CCT3, CCT8, CDSN, CES1, CES2, CFL1, CFL2, CHD2, CLIC1, CLPX, CLTC, CLU, CMBL, CNDP2, COL14A1, COL1A2, COL6A2, COL6A3, COPB2, COPG1, CORO1A, CORO1B, COX4I1, CP, CPA4, CPNE3, CPPED1, CPS1, CPSF1, CPT1A, CROCC, CRP, CRYZ, CSE1L, CST6, CSTA, CSTB, CTH, CTSB, CTSD, CTSZ, CYB5A, CYB5R3, CYCS, CYP1A2, CYP27A1, CYP4A11, CYP4F2, CYP8B1, DAD1, DARS1, DCD, DCXR, DDAH1, DDB1, DDOST, DDT, DDX39B, DDX3X, DDX5, DECR1, DECR2, DHCR24, DHRS1, DHRS4, DIAPH2, DLST, DMGDH, DNASE2, DNPEP, DPYS, DPYSL2, DSC1, DSC3, DSG1, DSP, DSTN, DYNC1H1, ECH1, ECHS1, ECI1, ECM1, EEF1A1, EEF1D, EEF1G, EEF2, EHHADH, EIF2S1, EIF4A1, EIF6, ENO1, ENO3, EPHB4, EPHX1, EPHX2, ERAP1, ERG28, ERGIC1, ERH, ERLIN1, ERLIN2, ERP29, ERP44, ESYT1, ETFA, ETFB, ETFDH, EXOC5, EZR, FABP1, FABP5, FAH, FAHD2A, FASN, FAU, FBN1, FBP1, FBP2, FCER1G, FGA, FGB, FGG, FH, FKBP3, FLG, FLG2, FLNA, FLNB, FMO3, FN1, FTCD, FTH1, FTL, GAA, GALK1, GALM, GAMT, GANAB, GAPDH, GATM, GBA1, GBE1, GCDH, GDI2, GFUS, GGCT, GGH, GGT5, GLDC, GLOD4, GLRX, GLUD1, GLUL, GLYAT, GMPPB, GNA11, GNA13, GNAI2, GNB1, GNB2, GNMT, GNS, GOT1, GOT2, GPD1, GPI, GPNMB, GPT, GRHPR, GSN, GSR, GSTA1, GSTK1, GSTO1, GSTP1, GYG1, H1-2, H1-3, H1-4, H1-5, H2AZ1, H2BC11, H2BC12, H4C1, H6PD, HAAO, HADHA, HADHB, HAL, HAO1, HARS1, HBA1, HBB, HBD, HECTD1, HGD, HIBADH, HIGD1A, HINT2, HLA-A, HLA-DRB3, HM13, HMGCS2, HNRNPA2B1, HNRNPD, HNRNPF, HNRNPK, HNRNPM, HNRNPR, HNRNPU, HP, HPD, HPX, HSD11B1, HSD17B10, HSD17B13, HSD17B2, HSD17B4, HSD17B6, HSD17B8, HSDL2, HSP90AA1, HSP90AB1, HSP90B1, HSPA1A, HSPA5, HSPA8, HSPA9, HSPB1, HSPD1, HSPE1, HSPG2, HYOU1, IDH1, IDH2, IGL, IL36G, IMMT, IQGAP1, IQGAP2, ITGB1, ITIH1, ITIH4, IVD, JCHAIN, JUP, KHK, KIFC1, KPNB1, KPRP, KRT1, KRT10, KRT12, KRT13, KRT14, KRT16, KRT17, KRT18, KRT19, KRT2, KRT23, KRT24, KRT3, KRT31, KRT4, KRT5, KRT6A, KRT6B, KRT71, KRT77, KRT78, KRT79, KRT8, KRT80, KRT84, KRT86, KRT9, LAMP1, LAMTOR4, LAP3, LASP1, LCN1, LCP1, LDHA, LDHB, LDHD, LGALS7, LHPP, LMAN1, LMAN2, LMNA, LPAR2, LRP5, LRRC9, LRTM3, LSS, LTF, LYPLA1, LYPLAL1, LYZ, MAOA, MAOB, MAPK1, MARCKS, MARCKSL1, MAT1A, MDH1, MDH2, MGST1, MGST2, MIF, MMUT, MPDU1, MPO, MSN, MT-CO2, MT1X, MTARC2, MTDH, MTHFD1, MTTP, MYH14, MYH9, MYL12B, MYL6, NACA, NACA2, NADK2, NAGK, NAMPT, NAPA, NAPRT, NCCRP1, NDRG2, NDUFB4, NHERF1, NIPSNAP1, NIT2, NNMT, NNT, NUCB1, NUCLEOLIN, NUDT5, OCIAD1, OGDH, OLA1, OTC, P4HB, PA2G4, PABPC1, PAH, PAICS, PARK7, PBLD, PC, PCBD1, PCBP1, PCCA, PCCB, PCK2, PCYOX1, PDIA3, PDIA4, PDIA6, PEBP1, PFAS, PFN1, PGD, PGK1, PGLS, PGM1, PGM2, PGRMC2, PHB1, PHB2, PHGDH, PIGR, PIP, PIPOX, PKLR, PKM, PKP1, PLD3, PLEC, PLP2, PMVK, PNP, POF1B, PON1, POR, PPIA, PPIB, PRDX1, PRDX4, PRDX5, PRDX6, PRELP, PRKAA1, PRKAR1A, PRKAR2A, PRKCSH, PSAP, PSAT1, PSMA1, PSMA2, PSMA3, PSMA5, PSMA6, PSMA7, PSMB1, PSMB2, PSMB4, PSMB5, PSMB6, PSMB8, PSMC1, PSMD11, PSMD14, PSME1, PSME2, PTGR1, PTMA, PTMS, PTX3, PYGL, QDPR, RAB11B, RAB2A, RAB5C, RAB6A, RAB7A, RAC1, RACK1, RALGAPA2, RAN, RAP1B, RARS1, RDH11, RDH16, RDX, REEP5, RGN, RIDA, RNH1, RNPEP, RPL10A, RPL11, RPL13, RPL13A, RPL14, RPL17, RPL18, RPL18A, RPL22, RPL23, RPL23A, RPL24, RPL26, RPL27A, RPL28, RPL29, RPL3, RPL31, RPL32, RPL35, RPL36, RPL36A, RPL4, RPL5, RPL6, RPL7, RPL7A, RPL8, RPL9, RPLP0, RPLP2, RPN1, RPN2, RPS10, RPS11, RPS13, RPS14, RPS15A, RPS16, RPS17, RPS18, RPS19, RPS2, RPS21, RPS23, RPS25, RPS27A, RPS28, RPS3, RPS3A, RPS4Y1, RPS6, RPS8, RPS9, RPSA, RRBP1, S100A14, S100A7, S100A8, SAMD1, SAR1A, SARDH, SBSN, SCARB2, SCCPDH, SCP2, SDC1, SDHA, SDHB, SDR9C7, SEC14L2, SEC22B, SEC23A, SEC61A1, SEC61B, SELENBP1, SERPINA1, SERPINA3, SERPINB1, SERPINB12, SERPINB3, SERPINB4, SERPING1, SET, SFXN1, SHMT1, SHMT2, SLC25A1, SLC25A10, SLC25A11, SLC25A13, SLC25A20, SLC25A3, SLC25A5, SLC27A2, SLC27A5, SLC2A2, SLC37A4, SND1, SNRPD3, SNTB1, SNX2, SOD1, SOD2, SORD, SPR, SPRR1B, SPRR2D, SPRYD4, SPTAN1, SPTBN1, SQOR, SRPRB, SRSF1, SSBP1, SSR1, SSR4, ST13, STARD10, STBD1, STIP1, STOM, SUB1, SUCLG2, SUGT1, SULT1A1, SULT2A1, SUMO3, SUOX, SURF4, SYNGR2, TAGLN, TAGLN2, TALDO1, TARS1, TCP1, TF, TFG, TGM1, TGM2, TGM3, TIMM13, TKFC, TKT, TLN1, TMED9, TMEM109, TMT1A, TMT1B, TPI1, TPM1, TPM3, TPM4, TPP1, TST, TTC38, TUBA1B, TUBA4A, TUBB, TUBB2A, TUBB4B, TUFM, TXN, TXNDC5, TYMP, UBA1, UBE2N, UBE2V1, UGDH, UGGT1, UGP2, UGT2B10, UGT2B4, UGT2B7, UPB1, UQCRC1, UROC1, USO1, VAT1, VCL, VCP, VDAC1, VDAC2, VIM, VPS35, VTN, WDR1, WFIKKN1, YARS1, YBX1, YTHDF2, YWHAB, YWHAE, YWHAG, YWHAH, YWHAQ, YWHAZ, ZBED4

Column: 12014_2024_9523_MOESM7_ESM.xlsx-CHB-N_vs_HC显著性差异分析-Gene_Name
Genes (741): A2M, A2ML1, AADAC, AARS1, ABAT, ACAA1, ACAA2, ACAD11, ACADM, ACADS, ACADSB, ACADVL, ACAT1, ACAT2, ACO1, ACO2, ACOT1, ACOT13, ACOX2, ACSL1, ACSL5, ACSM2B, ACTA2, ACTB, ACTBL2, ACTN1, ACTN4, ACTR2, ACY1, ADGRE1, ADH1A, ADH1B, ADH1C, ADH4, ADH6, AGL, AGT, AGXT, AHCY, AHNAK, AIFM1, AK3, AKR1A1, AKR1C4, AKR1D1, AKR7A2, AKR7A3, ALAD, ALB, ALDH1A1, ALDH1L1, ALDH2, ALDH3A2, ALDH4A1, ALDH5A1, ALDH6A1, ALDH7A1, ALDH8A1, ALDH9A1, ALDOA, ALDOB, ALDOC, ALOX12B, AMBP, AMDHD1, ANPEP, ANXA1, ANXA11, ANXA2, ANXA4, ANXA5, ANXA6, ANXA7, AOC3, AOX1, APCS, APEH, APMAP, APOA1, APOD, APOE, APOH, APRT, ARF4, ARF5, ARG1, ARHGDIA, ARL6IP5, ARPC4, ARPC5, ASAH1, ASL, ASS1, ATIC, ATP1A1, ATP1B1, ATP2A2, ATP5F1A, ATP5F1B, ATP5F1C, ATP5F1D, ATP5ME, ATP5MG, ATP5PO, AZGP1, BDH1, BDH2, BHMT, BKGD, BLMH, BLVRB, BRD4, BSG, C3, C4B, C4BPA, CA2, CALD1, CALM1, CALML3, CALML5, CALR, CANX, CAP1, CAPN1, CAPZA1, CAPZB, CASP14, CAT, CBR1, CCR9, CCT3, CCT8, CDSN, CES1, CES2, CFL1, CFL2, CHD2, CLPX, CLTC, CLU, CMBL, CNDP2, COL14A1, COL6A1, COL6A2, COL6A3, COPB2, CORO1A, CORO1B, COX4I1, CP, CPA4, CPNE3, CPPED1, CPS1, CPSF1, CPT1A, CROCC, CRYZ, CSE1L, CST6, CSTA, CSTB, CTH, CTSB, CTSD, CTSZ, CYB5A, CYB5R3, CYCS, CYP1A2, CYP27A1, CYP4A11, CYP4F2, CYP8B1, DAD1, DARS1, DCD, DCXR, DDAH1, DDB1, DDOST, DDT, DDX3X, DDX5, DECR1, DEFA1, DHCR24, DHRS1, DIAPH2, DLST, DMGDH, DNASE2, DNPEP, DPYS, DPYSL2, DSC1, DSC3, DSG1, DSP, DSTN, DYNC1H1, ECH1, ECHS1, ECI1, ECM1, EEF1A1, EEF1D, EEF1G, EEF2, EHHADH, EIF2S1, EIF4A1, EIF6, ENO1, ENO3, EPHX1, EPHX2, ERAP1, ERG28, ERGIC1, ERH, ERLIN1, ERLIN2, ERP29, ERP44, ETFA, ETFB, ETFDH, EXOC5, FABP1, FABP5, FAH, FAHD2A, FASN, FAU, FBN1, FBP1, FBP2, FGA, FGB, FGG, FH, FKBP3, FLG, FLG2, FLNA, FLNB, FMO3, FN1, FTCD, FTH1, FTL, GAA, GALK1, GALM, GAMT, GANAB, GAPDH, GATM, GBA1, GBE1, GCDH, GDI2, GFUS, GGCT, GGH, GGT5, GLDC, GLOD4, GLRX, GLUD1, GLUL, GLYAT, GMPPB, GNA11, GNA13, GNAI2, GNB1, GNB2, GNMT, GNS, GOT1, GOT2, GPD1, GPI, GPNMB, GPT, GRHPR, GSN, GSR, GSTA1, GSTK1, GSTO1, GSTP1, GYG1, H1-2, H1-4, H1-5, H2AZ1, H2BC11, H2BC12, H4C1, H6PD, HAAO, HADHA, HADHB, HAL, HAO1, HARS1, HBA1, HBB, HBD, HDLBP, HECTD1, HGD, HIBADH, HIGD1A, HLA-A, HLA-DRB1, HMGCS2, HNRNPA2B1, HNRNPK, HNRNPM, HNRNPR, HNRNPU, HP, HPD, HPX, HRNR, HSD11B1, HSD17B10, HSD17B13, HSD17B2, HSD17B4, HSD17B6, HSD17B8, HSP90AA1, HSP90AB1, HSP90B1, HSPA1A, HSPA5, HSPA8, HSPA9, HSPB1, HSPD1, HSPE1, HSPG2, HYOU1, IDH1, IDH2, IGL, IL36G, IMMT, IQGAP2, ITIH1, ITIH4, IVD, JCHAIN, JUP, KHK, KIFC1, KPNB1, KPRP, KRT1, KRT10, KRT12, KRT13, KRT14, KRT16, KRT17, KRT18, KRT19, KRT2, KRT23, KRT24, KRT3, KRT31, KRT36, KRT4, KRT5, KRT6A, KRT6B, KRT71, KRT77, KRT78, KRT79, KRT8, KRT80, KRT84, KRT86, KRT9, LAMP1, LAMTOR4, LAP3, LASP1, LCN1, LCP1, LDHA, LGALS7, LMAN1, LMAN2, LMNA, LPAR2, LRP5, LRRC9, LRTM3, LSS, LTF, LYPLA1, LYPLAL1, LYZ, MAOA, MAOB, MAPK1, MAT1A, MDH1, MDH2, MEIOC, MGST1, MGST2, MIF, MMUT, MPDU1, MPO, MSN, MT-CO2, MT1X, MTARC2, MTDH, MTHFD1, MTTP, MYH14, MYH9, MYL12B, MYL6, NACA, NADK2, NAGK, NAMPT, NAPA, NAPRT, NCCRP1, NDRG2, NDUFB4, NDUFS1, NHERF1, NIPSNAP1, NIT2, NNT, NUCB1, NUDT5, OCIAD1, OLA1, OTC, P4HB, PA2G4, PABPC1, PAH, PAICS, PARK7, PBLD, PC, PCBD1, PCBP1, PCBP2, PCCA, PCK2, PCYOX1, PDIA3, PDIA4, PDIA6, PEBP1, PFAS, PFN1, PGD, PGK1, PGLS, PGM1, PGM2, PGRMC2, PHB1, PHB2, PHGDH, PIGR, PIP, PIPOX, PKLR, PKM, PKP1, PLD3, PLEC, PMVK, PNP, POF1B, PON1, POR, PPIA, PPIB, PRDX1, PRDX4, PRDX5, PRDX6, PRKAA1, PRKAR2A, PRKCSH, PSAP, PSAT1, PSMA1, PSMA2, PSMA3, PSMA5, PSMA6, PSMA7, PSMB1, PSMB2, PSMB4, PSMB5, PSMB6, PSMB8, PSMC1, PSMD11, PSMD14, PSME1, PSME2, PTGR1, PTMA, PTMS, PTX3, PYGL, QDPR, RAB11B, RAB2A, RAB5C, RAB6A, RAB7A, RAC1, RACK1, RALGAPA2, RAN, RAP1B, RARS1, RDH11, RDH16, RDX, REEP5, RGN, RIDA, RNH1, RNPEP, RPL10A, RPL11, RPL13, RPL13A, RPL14, RPL17, RPL18, RPL18A, RPL22, RPL23, RPL23A, RPL24, RPL26, RPL27A, RPL28, RPL29, RPL3, RPL31, RPL32, RPL35, RPL36, RPL36A, RPL4, RPL5, RPL6, RPL7, RPL7A, RPL8, RPL9, RPLP0, RPLP2, RPN1, RPN2, RPS10, RPS11, RPS13, RPS14, RPS15A, RPS16, RPS17, RPS18, RPS19, RPS2, RPS23, RPS25, RPS27A, RPS28, RPS3, RPS4Y1, RPS6, RPS8, RPS9, RPSA, RRBP1, S100A14, S100A7, S100A8, SAMD1, SAR1A, SARDH, SBSN, SCARB2, SCCPDH, SCP2, SDC1, SDHA, SDHB, SDR9C7, SEC14L2, SEC22B, SEC23A, SEC61A1, SEC61B, SELENBP1, SERPINA1, SERPINA3, SERPINB1, SERPINB12, SERPINB3, SERPINB4, SERPING1, SET, SFXN1, SHMT1, SHMT2, SLC25A1, SLC25A10, SLC25A11, SLC25A13, SLC25A3, SLC25A5, SLC27A2, SLC27A5, SLC2A2, SLC37A4, SND1, SNRPD3, SNTB1, SNX2, SOD1, SOD2, SORD, SPR, SPRR1B, SPRR2D, SPTAN1, SPTBN1, SQOR, SRPRB, SSR1, SSR4, ST13, STARD10, STBD1, STIP1, STOM, SUB1, SUCLG2, SUGT1, SULT1A1, SULT2A1, SUOX, SURF4, SYNGR2, TAGLN2, TALDO1, TAOK3, TARS1, TCP1, TF, TFG, TGM1, TGM2, TGM3, TKFC, TKT, TLN1, TMED9, TMEM109, TMT1A, TMT1B, TPI1, TPM1, TPM3, TPM4, TPP1, TST, TTC38, TUBA1B, TUBA4A, TUBB, TUBB2A, TUBB4B, TUFM, TXN, TXNDC5, TYMP, UBA1, UBE2N, UBE2V1, UGDH, UGGT1, UGP2, UGT2B10, UGT2B4, UGT2B7, UPB1, UQCRC1, UROC1, VAT1, VCL, VCP, VDAC1, VDAC2, VIM, VPS35, VTN, WDR1, WFIKKN1, YARS1, YBX1, YTHDF2, YWHAB, YWHAE, YWHAG, YWHAH, YWHAQ, YWHAZ, ZBED4

Column: 12014_2024_9523_MOESM7_ESM.xlsx-CHB-N_vs_NAFLD显著性差异分析-Gene_Name
Genes (885): A1BG, A2M, A2ML1, AADAC, AARS1, ABAT, ABHD14B, ACAA1, ACAA2, ACAD11, ACADM, ACADS, ACADSB, ACADVL, ACAT1, ACAT2, ACO1, ACO2, ACOT1, ACOT13, ACOX2, ACSL1, ACSL5, ACSM2B, ACTA2, ACTB, ACTBL2, ACTN1, ACTN4, ACTR2, ACTR3, ACY1, ADGRE1, ADH1A, ADH1B, ADH1C, ADH4, ADH5, ADH6, AGL, AGT, AGXT, AHCY, AHNAK, AIFM1, AK1, AK3, AKR1A1, AKR1C4, AKR1D1, AKR7A2, AKR7A3, ALAD, ALB, ALDH1A1, ALDH1B1, ALDH1L1, ALDH2, ALDH3A2, ALDH4A1, ALDH5A1, ALDH6A1, ALDH7A1, ALDH8A1, ALDH9A1, ALDOA, ALDOB, ALDOC, ALOX12B, AMBP, AMDHD1, ANPEP, ANXA1, ANXA11, ANXA2, ANXA4, ANXA5, ANXA6, ANXA7, AOC3, AOX1, APCS, APEH, APMAP, APOA1, APOB, APOC2, APOC3, APOD, APOE, APOH, APOL2, APRT, ARCN1, ARF4, ARF5, ARF6, ARG1, ARHGDIA, ARL6IP5, ARPC3, ARPC4, ARPC5, ASAH1, ASL, ASS1, ATIC, ATP1A1, ATP1B1, ATP2A2, ATP5F1A, ATP5F1B, ATP5F1D, ATP5ME, ATP5MG, ATP5PO, AZGP1, B2M, BBOX1, BDH1, BDH2, BHMT, BHMT2, BKGD, BLMH, BLVRB, BRD4, BSG, C3, C4B, C4BPA, CA2, CALD1, CALM1, CALML3, CALML5, CALR, CAND1, CANX, CAP1, CAPN1, CAPNS1, CAPZA1, CAPZB, CASP14, CAT, CBR1, CCR9, CCT3, CCT4, CCT7, CCT8, CDSN, CES1, CES2, CFB, CFH, CFL1, CFL2, CHD2, CLPX, CLTC, CLU, CMBL, CNDP2, CNPY2, COL14A1, COL18A1, COL6A2, COL6A3, COPA, COPB2, CORO1A, CORO1B, COX4I1, COXFA4, CP, CPA4, CPNE3, CPPED1, CPQ, CPS1, CPSF1, CPT1A, CROCC, CRYL1, CRYZ, CS, CSE1L, CST6, CSTA, CSTB, CTH, CTSA, CTSB, CTSD, CTSH, CTSV, CTSZ, CYB5A, CYB5R1, CYB5R3, CYCS, CYP1A2, CYP27A1, CYP2A6, CYP2C8, CYP2C9, CYP2D6, CYP2E1, CYP3A4, CYP4A11, CYP4F2, CYP8B1, DAD1, DARS1, DBI, DCD, DCXR, DDAH1, DDB1, DDOST, DDT, DDX3X, DDX5, DECR1, DHCR24, DHRS1, DHRS7, DIABLO, DIAPH2, DLST, DMGDH, DNAJB11, DNASE2, DNPEP, DPP4, DPYS, DPYSL2, DSC1, DSC3, DSG1, DSP, DSTN, DYNC1H1, EBP, ECH1, ECHS1, ECI1, ECM1, EEF1A1, EEF1D, EEF1G, EEF2, EHHADH, EIF2S1, EIF4A1, EIF6, EML4, ENO1, ENO2, ENO3, EPHX1, EPHX2, EPRS1, ERAP1, ERG28, ERGIC1, ERH, ERLIN1, ERLIN2, ERO1A, ERP29, ERP44, ESD, ETFA, ETFB, ETFDH, EXOC5, FABP1, FABP5, FAH, FAHD2A, FASN, FAU, FBN1, FBP1, FBP2, FDPS, FGA, FGB, FGG, FH, FKBP2, FKBP3, FLG, FLG2, FLNA, FLNB, FMO3, FMO5, FN1, FN3K, FSCN1, FTCD, FTH1, FTL, GAA, GALK1, GALM, GAMT, GANAB, GAPDH, GATM, GBA1, GBE1, GCDH, GDA, GDI2, GFUS, GGCT, GGH, GGT5, GLDC, GLO1, GLOD4, GLRX, GLUD1, GLUL, GLYAT, GMPPA, GMPPB, GNA11, GNA13, GNAI2, GNB1, GNB2, GNMT, GNS, GOT1, GOT2, GPD1, GPI, GPNMB, GPT, GRHPR, GSDMA, GSN, GSR, GSTA1, GSTK1, GSTO1, GSTP1, GSTZ1, GYG1, GYS2, H1-2, H1-4, H1-5, H2AZ1, H2BC11, H2BC12, H4C1, H6PD, HAAO, HADH, HADHA, HADHB, HAGH, HAL, HAO1, HARS1, HBA1, HBB, HBD, HBG2, HEBP1, HECTD1, HGD, HIBADH, HIGD1A, HLA-A, HMGCS1, HMGCS2, HNMT, HNRNPA1, HNRNPA2B1, HNRNPK, HNRNPM, HNRNPR, HNRNPU, HP, HPD, HPGD, HPX, HSD11B1, HSD17B10, HSD17B13, HSD17B2, HSD17B4, HSD17B6, HSD17B8, HSP90AA1, HSP90AB1, HSP90B1, HSPA1A, HSPA2, HSPA5, HSPA8, HSPA9, HSPB1, HSPD1, HSPE1, HSPG2, HYOU1, IDH1, IDH2, IGL, IL36G, IMMT, IQGAP2, IRGQ, ISOC1, ITIH1, ITIH4, IVD, JCHAIN, JUP, KHK, KIF27, KIFC1, KLK7, KPLCE, KPNB1, KPRP, KRT1, KRT10, KRT12, KRT13, KRT14, KRT16, KRT17, KRT18, KRT19, KRT2, KRT23, KRT24, KRT3, KRT31, KRT33B, KRT37, KRT4, KRT5, KRT6A, KRT6B, KRT71, KRT77, KRT78, KRT79, KRT8, KRT80, KRT84, KRT85, KRT86, KRT9, KRTAP13-2, KYNU, LACRT, LAMP1, LAMTOR4, LAP3, LASP1, LCN1, LCP1, LDHA, LGALS7, LMAN1, LMAN2, LMNA, LPA, LPAR2, LPCAT3, LRP5, LRRC9, LRTM3, LSM3, LSS, LTA4H, LTF, LYPLA1, LYPLAL1, LYZ, MAOA, MAOB, MAP4, MAPK1, MAT1A, MDH1, MDH2, MGST1, MGST2, MIF, MLEC, MMUT, MOGS, MPDU1, MPO, MSN, MT-CO2, MT1X, MTARC2, MTCH2, MTDH, MTHFD1, MTHFS, MTTP, MVD, MYDGF, MYH14, MYH4, MYH9, MYL12B, MYL6, NACA, NADK2, NAGA, NAGK, NAMPT, NAPA, NAPRT, NCCRP1, NDRG2, NDUFB4, NEU2, NHERF1, NIPSNAP1, NIT2, NME1, NNT, NPC2, NPEPPS, NUCB1, NUDC, NUDT5, OCIAD1, ODAD3, OLA1, OTC, P4HB, PA2G4, PABPC1, PAH, PAICS, PARK7, PBLD, PC, PCBD1, PCBP1, PCCA, PCK2, PCYOX1, PCYT2, PDCD6IP, PDIA3, PDIA4, PDIA5, PDIA6, PEBP1, PEPD, PFAS, PFKL, PFN1, PGAM1, PGD, PGK1, PGLS, PGM1, PGM2, PGRMC2, PHB1, PHB2, PHGDH, PHKG2, PIGR, PIP, PIPOX, PITHD1, PKLR, PKM, PKP1, PLBD1, PLD3, PLEC, PLG, PLIN2, PLS3, PMVK, PNP, POF1B, PON1, PON3, POR, PPIA, PPIB, PPT1, PRDX1, PRDX2, PRDX4, PRDX5, PRDX6, PRKAA1, PRKAG1, PRKAR2A, PRKCSH, PRMT5, PRPS1, PSAP, PSAT1, PSMA1, PSMA2, PSMA3, PSMA5, PSMA6, PSMA7, PSMB1, PSMB2, PSMB4, PSMB5, PSMB6, PSMB8, PSMC1, PSMC2, PSMD11, PSMD14, PSME1, PSME2, PTGR1, PTMA, PTMS, PTX3, PYGB, PYGL, QDPR, RAB11B, RAB14, RAB18, RAB2A, RAB5C, RAB6A, RAB7A, RAC1, RACK1, RAD23B, RALGAPA2, RAN, RAP1B, RARS1, RB1CC1, RBP4, RBP5, RCN1, RDH11, RDH16, RDX, REEP5, RGN, RIDA, RNH1, RNPEP, RPL10A, RPL11, RPL12, RPL13, RPL13A, RPL14, RPL17, RPL18, RPL18A, RPL22, RPL23, RPL23A, RPL24, RPL26, RPL27A, RPL28, RPL29, RPL3, RPL30, RPL31, RPL32, RPL35, RPL36, RPL36A, RPL4, RPL5, RPL6, RPL7, RPL7A, RPL8, RPL9, RPLP0, RPLP2, RPN1, RPN2, RPS10, RPS11, RPS12, RPS13, RPS14, RPS15A, RPS16, RPS17, RPS18, RPS19, RPS2, RPS23, RPS25, RPS27A, RPS28, RPS3, RPS4Y1, RPS6, RPS8, RPS9, RPSA, RRBP1, S100A14, S100A7, S100A8, S100A9, SAMD1, SAR1A, SARDH, SBSN, SCARB1, SCARB2, SCCPDH, SCFD1, SCP2, SDC1, SDHA, SDHB, SDR9C7, SEC14L2, SEC22B, SEC23A, SEC61A1, SEC61B, SEC63, SELENBP1, SERPINA1, SERPINA12, SERPINA3, SERPINB1, SERPINB12, SERPINB13, SERPINB3, SERPINB4, SERPINB6, SERPINC1, SERPING1, SET, SFN, SFXN1, SGSH, SHMT1, SHMT2, SLC25A1, SLC25A10, SLC25A11, SLC25A13, SLC25A3, SLC25A5, SLC25A6, SLC27A2, SLC27A5, SLC2A2, SLC37A4, SLC4A1, SND1, SNRPD3, SNTB1, SNX2, SOD1, SOD2, SORD, SPR, SPRR1B, SPRR2D, SPTAN1, SPTBN1, SQOR, SRPRB, SSR1, SSR4, ST13, STARD10, STBD1, STIP1, STOM, SUB1, SUCLG2, SUGT1, SULT1A1, SULT2A1, SUOX, SURF4, SYNGR2, TAF15, TAGLN2, TALDO1, TARS1, TBCA, TCP1, TF, TFG, TGM1, TGM2, TGM3, TKFC, TKT, TLN1, TM7SF2, TMED9, TMEM109, TMSB4X, TMT1A, TMT1B, TMX1, TPI1, TPM1, TPM3, TPM4, TPP1, TPP2, TST, TTC38, TTR, TUBA1B, TUBA4A, TUBB, TUBB2A, TUBB4B, TUFM, TXN, TXNDC5, TYMP, UBA1, UBE2N, UBE2V1, UGDH, UGGT1, UGP2, UGT1A4, UGT1A6, UGT2B10, UGT2B15, UGT2B4, UGT2B7, UPB1, UQCRC1, UROC1, USP5, VAT1, VCL, VCP, VDAC1, VDAC2, VIM, VKORC1, VPS35, VTN, WDR1, WFIKKN1, XDH, YARS1, YBX1, YTHDF2, YWHAB, YWHAE, YWHAG, YWHAH, YWHAQ, YWHAZ, ZBED4

Column: 12014_2024_9523_MOESM7_ESM.xlsx-CHB-N_vs_CHB显著性差异分析-Gene_Name
Genes (936): A1BG, A2M, A2ML1, AADAC, AARS1, ABAT, ABHD14B, ACAA1, ACAA2, ACACB, ACAD11, ACADM, ACADS, ACADSB, ACADVL, ACAT1, ACAT2, ACO1, ACO2, ACOT1, ACOT13, ACOX2, ACSL1, ACSL5, ACSM2B, ACTA2, ACTB, ACTBL2, ACTN1, ACTN4, ACTR2, ACTR3, ACY1, ADGRE1, ADH1A, ADH1B, ADH1C, ADH4, ADH5, ADH6, AGL, AGT, AGXT, AHCY, AHNAK, AIFM1, AK1, AK3, AK4, AKR1A1, AKR1C1, AKR1C4, AKR1D1, AKR7A2, AKR7A3, ALAD, ALB, ALDH1A1, ALDH1B1, ALDH1L1, ALDH2, ALDH3A2, ALDH4A1, ALDH5A1, ALDH6A1, ALDH7A1, ALDH8A1, ALDH9A1, ALDOA, ALDOB, ALDOC, ALOX12B, AMBP, AMDHD1, ANPEP, ANXA1, ANXA11, ANXA2, ANXA4, ANXA5, ANXA6, ANXA7, AOC3, AOX1, APCS, APEH, APMAP, APOA1, APOB, APOC2, APOC3, APOD, APOE, APOH, APOL2, APRT, ARCN1, ARF4, ARF5, ARF6, ARG1, ARHGDIA, ARL6IP5, ARPC3, ARPC4, ARPC5, ASAH1, ASL, ASS1, ATIC, ATP1A1, ATP1B1, ATP2A2, ATP5F1A, ATP5F1B, ATP5F1C, ATP5F1D, ATP5ME, ATP5MG, ATP5PO, AZGP1, B2M, BAAT, BBOX1, BDH1, BDH2, BHMT, BHMT2, BKGD, BLMH, BLVRB, BRD4, BSG, C3, C4B, C4BPA, CA2, CA3, CALD1, CALM1, CALML3, CALML5, CALR, CAND1, CANX, CAP1, CAPN1, CAPNS1, CAPZA1, CAPZB, CASP14, CAT, CBR1, CCR9, CCT3, CCT4, CCT7, CCT8, CDSN, CES1, CES2, CFB, CFH, CFL1, CFL2, CHD2, CLPX, CLTC, CLU, CMBL, CNDP2, CNPY2, COL14A1, COL18A1, COL6A1, COL6A2, COL6A3, COPA, COPB2, CORO1A, CORO1B, COX4I1, COXFA4, CP, CPA4, CPNE3, CPPED1, CPQ, CPS1, CPSF1, CPT1A, CROCC, CRYL1, CRYZ, CS, CSE1L, CST6, CSTA, CSTB, CTH, CTNNA1, CTSA, CTSB, CTSD, CTSH, CTSV, CTSZ, CYB5A, CYB5R1, CYB5R3, CYCS, CYP1A2, CYP27A1, CYP2A6, CYP2C18, CYP2C8, CYP2C9, CYP2D6, CYP2E1, CYP3A4, CYP4A11, CYP4F2, CYP8B1, DAD1, DARS1, DBI, DCD, DCXR, DDAH1, DDB1, DDOST, DDT, DDX3X, DDX5, DECR1, DEFA1, DHCR24, DHRS1, DHRS7, DIABLO, DIAPH2, DLST, DMBT1, DMGDH, DNAJB11, DNASE2, DNPEP, DPP4, DPYS, DPYSL2, DSC1, DSC3, DSG1, DSP, DSTN, DYNC1H1, EBP, ECH1, ECHS1, ECI1, ECM1, EEF1A1, EEF1D, EEF1G, EEF2, EHHADH, EIF2S1, EIF4A1, EIF6, ELANE, EML4, ENO1, ENO3, EPHX1, EPHX2, EPRS1, ERAP1, ERG28, ERGIC1, ERH, ERLIN1, ERLIN2, ERO1A, ERP29, ERP44, ESD, ETFA, ETFB, ETFDH, EXOC5, F9, FABP1, FABP5, FAH, FAHD2A, FASN, FAU, FBN1, FBP1, FBP2, FDPS, FGA, FGB, FGG, FH, FKBP2, FLG, FLG2, FLNA, FLNB, FMO3, FMO5, FN1, FN3K, FSCN1, FTCD, FTH1, GAA, GALK1, GALM, GAMT, GANAB, GAPDH, GATM, GBA1, GBE1, GCDH, GDA, GDI2, GFUS, GGCT, GGH, GGT5, GLDC, GLO1, GLOD4, GLRX, GLUD1, GLUL, GLYAT, GMPPA, GMPPB, GNA11, GNA13, GNAI2, GNB1, GNB2, GNMT, GNS, GOT1, GOT2, GPD1, GPI, GPNMB, GPT, GRHPR, GSDMA, GSN, GSR, GSTA1, GSTK1, GSTO1, GSTP1, GSTZ1, GUSB, GYG1, GYG2, GYS2, H1-2, H1-4, H1-5, H2AC11, H2AZ1, H2BC11, H2BC12, H3-7, H4C1, H6PD, HAAO, HADH, HADHA, HADHB, HAGH, HAL, HAO1, HARS1, HBA1, HBB, HBD, HBG2, HDLBP, HEBP1, HECTD1, HEXB, HGD, HIBADH, HIGD1A, HLA-A, HLA-DRB1, HMGCS1, HMGCS2, HNMT, HNRNPA1, HNRNPA2B1, HNRNPC, HNRNPK, HNRNPM, HNRNPR, HNRNPU, HP, HPD, HPGD, HPX, HRNR, HSD11B1, HSD17B10, HSD17B13, HSD17B2, HSD17B4, HSD17B6, HSD17B8, HSP90AA1, HSP90AB1, HSP90B1, HSPA1A, HSPA5, HSPA8, HSPA9, HSPB1, HSPD1, HSPE1, HSPG2, HYOU1, IDH1, IDH2, IGL, IL36G, IMMT, IMPA1, IQGAP2, IRGQ, ISOC1, ITIH1, ITIH4, IVD, JCHAIN, JUP, KAT7, KHK, KIF27, KLK7, KNG1, KPLCE, KPNB1, KPRP, KRT1, KRT10, KRT13, KRT14, KRT16, KRT17, KRT18, KRT19, KRT2, KRT23, KRT24, KRT27, KRT3, KRT31, KRT33B, KRT34, KRT4, KRT5, KRT6A, KRT6B, KRT7, KRT71, KRT77, KRT78, KRT79, KRT8, KRT80, KRT84, KRT85, KRT86, KRT9, KYNU, LACRT, LAMP1, LAMTOR4, LAP3, LASP1, LCN1, LCP1, LDHA, LGALS7, LMAN1, LMAN2, LMNA, LPA, LPAR2, LPCAT3, LRP5, LRRC9, LRTM3, LSM3, LSS, LTA4H, LTF, LYPD3, LYPLA1, LYPLAL1, LYZ, MAL2, MAOA, MAOB, MAP4, MAPK1, MAT1A, MAT2B, MDH1, MDH2, MEIOC, MGST1, MGST2, MIF, MLEC, MMUT, MOGS, MPDU1, MPO, MRGPRG, MSN, MT-CO2, MT1X, MTARC2, MTCH2, MTDH, MTHFD1, MTHFS, MTTP, MVD, MYDGF, MYH10, MYH14, MYH9, MYL12B, MYL6, MYO1B, NACA, NADK2, NAGA, NAGK, NAMPT, NAPA, NAPRT, NCCRP1, NDRG2, NDUFA13, NDUFB10, NDUFB4, NDUFS1, NENF, NEU2, NHERF1, NIPSNAP1, NIT2, NME1, NNT, NOMO3, NPC2, NPEPPS, NUCB1, NUDC, NUDT5, OCIAD1, ODAD3, OLA1, OTC, P4HB, PA2G4, PABPC1, PAH, PAICS, PARK7, PBLD, PC, PCBD1, PCBP1, PCBP2, PCCA, PCK2, PCYOX1, PCYT2, PDCD6IP, PDIA3, PDIA4, PDIA5, PDIA6, PEBP1, PEPD, PFAS, PFKL, PFN1, PGAM1, PGD, PGK1, PGLS, PGM1, PGM2, PGRMC1, PGRMC2, PHB1, PHB2, PHGDH, PHKG2, PIGR, PIP, PIPOX, PITHD1, PKLR, PKM, PKP1, PLBD1, PLD3, PLEC, PLG, PLS3, PMVK, PNP, PNPO, POF1B, PON1, PON3, POR, PPIA, PPIB, PPP1R7, PPT1, PRDX1, PRDX2, PRDX3, PRDX4, PRDX5, PRDX6, PRKAA1, PRKAG1, PRKAR2A, PRKCSH, PRMT5, PRPS1, PSAP, PSAT1, PSMA1, PSMA2, PSMA3, PSMA4, PSMA5, PSMA6, PSMA7, PSMB1, PSMB2, PSMB4, PSMB5, PSMB6, PSMB8, PSMC1, PSMC2, PSMD11, PSMD2, PSME1, PSME2, PTGR1, PTMA, PTMS, PTX3, PURA, PYGB, PYGL, QDPR, QPRT, RAB11B, RAB14, RAB18, RAB1B, RAB2A, RAB5C, RAB6A, RAB7A, RAC1, RACK1, RAD23B, RALGAPA2, RAN, RAP1B, RARS1, RB1CC1, RBP4, RBP5, RCN1, RDH10, RDH11, RDH16, RDX, REEP5, RGN, RIDA, RNH1, RNPEP, RPL10A, RPL11, RPL12, RPL13, RPL13A, RPL14, RPL17, RPL18, RPL18A, RPL22, RPL23, RPL23A, RPL24, RPL26, RPL27A, RPL28, RPL29, RPL3, RPL30, RPL31, RPL32, RPL35, RPL36, RPL36A, RPL4, RPL5, RPL6, RPL7, RPL7A, RPL8, RPL9, RPLP0, RPLP2, RPN1, RPN2, RPS10, RPS11, RPS12, RPS13, RPS14, RPS15A, RPS16, RPS17, RPS18, RPS19, RPS2, RPS23, RPS25, RPS27A, RPS28, RPS3, RPS4Y1, RPS6, RPS8, RPS9, RPSA, RRBP1, S100A14, S100A7, S100A8, S100A9, SAMD1, SAR1A, SAR1B, SARDH, SARS1, SAT2, SBSN, SCARB1, SCARB2, SCCPDH, SCFD1, SCP2, SDC1, SDHA, SDHB, SDR9C7, SEC11A, SEC14L2, SEC22B, SEC23A, SEC61A1, SEC61B, SEC63, SELENBP1, SERPINA1, SERPINA12, SERPINA3, SERPINB1, SERPINB12, SERPINB13, SERPINB3, SERPINB4, SERPINB6, SERPINC1, SERPING1, SET, SFN, SFXN1, SHMT1, SHMT2, SLC25A1, SLC25A10, SLC25A11, SLC25A13, SLC25A3, SLC25A5, SLC25A6, SLC27A2, SLC27A5, SLC2A2, SLC37A4, SLC4A1, SND1, SNRPD3, SNTB1, SNX2, SOD1, SOD2, SORD, SPR, SPRR1B, SPRR2D, SPTAN1, SPTBN1, SQOR, SRPRB, SSR1, SSR4, ST13, STARD10, STBD1, STEAP3, STIP1, STOM, STT3A, SUB1, SUCLG2, SUGT1, SULT1A1, SULT2A1, SUOX, SURF4, SYNGR2, SYPL1, TAF15, TAGLN2, TALDO1, TAOK3, TARS1, TBCA, TCP1, TF, TFG, TGM1, TGM2, TGM3, THEM6, TKFC, TKT, TLN1, TM7SF2, TMED10, TMED9, TMEM109, TMSB4X, TMT1A, TMT1B, TMX1, TPI1, TPM1, TPM3, TPM4, TPP1, TPP2, TST, TTC36, TTC38, TTR, TUBA1B, TUBA4A, TUBB, TUBB2A, TUBB4B, TUFM, TXN, TXNDC5, TYMP, UBA1, UBE2N, UBE2V1, UGDH, UGGT1, UGP2, UGT1A4, UGT1A6, UGT2B10, UGT2B15, UGT2B4, UGT2B7, UPB1, UQCRC1, UQCRC2, UROC1, USP5, VAT1, VCL, VCP, VDAC1, VDAC2, VIM, VKORC1, VPS35, VTN, WDR1, WFIKKN1, XDH, YARS1, YBX1, YTHDF2, YWHAB, YWHAE, YWHAG, YWHAH, YWHAQ, YWHAZ, ZBED4
